Paper: PMC4112246
Gene lists read by software from the paper's tables and supplementary files (Rummagene). Names were converted to human gene symbols, whatever the organism studied; row order is not kept.

Column: PDIA-31-22326.nxml--Receptor
Caption: Many chemokines and their receptors are involved in the pathogenesis of AD (**Table 2**)  Chemokines and their role in atopic dermatitis pathogenesisCCR8CCR2CCR1, CCR5CCR5CCR1, CCR3, CCR5CCR3CCR2, CCR3CCR4UnknownCCR6CCR10CX3CR1
Genes (8): CCR10 CCR2 CCR3 CCR4 CCR5 CCR6 CCR8 CX3CR1
